Paper: PMC10628298
Source: Rummagene, which extracts columns of genes from supplementary tables. Genes are given as human symbols even where the study used another organism, and not in the table's order.

Column: 41467_2023_41811_MOESM6_ESM.csv--Unnamed_0
Caption: BDNF, VEGFA, VEGFC, and PDGFA were all upregulated in the primed state (Supplementary Data **2**)  Supplementary Data 2
Genes (1520): CDKN2C, PPIH, SQSTM1, H1-2, PBDC1, PPFIBP1, TAGLN2, TRAF4, UBN1, FOSL1, TSR1, MOK, NPTN, ELK3, MME, MRPS2, PSD3, TFPI2, EMP2, RPL6, FTH1, TMEM205, MGST3, STX7, PSME1, IGSF8, IDS, PPP1R15A, TMEM219, SYNGR1, MRPL4, COL9A3, DBI, ZNF593, LGALS1, RGS10, RPL7A, PRKD3, CYTH3, FTL, EDNRB, CCT3, SDHB, CEBPB, BUD23, BCAS3, LRRC59, ANAPC13, RPL39, SEMA6A, MAZ, RSL1D1, DTNBP1, AMDHD2, CHCHD10, SYTL2, MZT2A, NOC2L, LACTB, RNF181, LAMB1, SLC43A3, ARLN, P4HA2, IMP3, FGF1, ITGA10, TBC1D16, NUMB, NARS2, CD81, PRAME, SEC22B, TIMM8B, RADIL, LYPD6, CALM1, SMARCD1, TMSB4X, EGFR, PSAP, PLOD3, PHLDA1, PAM, YBX1, CDIPT, PARVB, NPC1, ITGA2, GYG2, E2F7, MT-CO1, MYO10, NR3C1, NDUFAF4, AHCY, CCT6A, CLEC2B, FRMD4B, ARL2, KIN, EREG, RAC2, TMEM98, KCNN4, PDGFRA, CD151, ITGA11, APH1A, RCC2, IL24, ACADVL, RNF213, NUMA1, MIDN, SRFBP1, CENPW, ASRGL1, SMARCC1, SRM, DHCR24, MRPS9, FKBP8, METTL23, TWIST1, EEA1, FLNA, WLS, AHNAK, GABARAPL2, ITM2B, EPS8, RCN1, GPATCH4, GLOD4, IL6ST, LAGE3, PARP14, NIN, AIMP2, PSAT1, MRPS25, ADGRG1, PJA2, MBP, PSMB4, STAT1, MCM4, UACA, PCOLCE, CAPN2, STMN3, CDKN1A, PDGFA, G3BP1, FCMR, THOC7, IFI16, MRTO4, BOLA3, RPS21, DSTN, RGS9, SNRPD1, EIF5A, FDFT1, MT-ND2, NUCKS1, CEMIP, IGFBP6, TMEM65, BAMBI, FNIP2, PDCD5, EEF1B2, LEF1, PID1, MLF2, HES6, MT-ND4, STXBP6, TGFB1, H1-5, CYSTM1, BASP1, LXN, CADPS, EID1, CYGB, MLPH, LURAP1L, TNC, RPS2, H1-0, TGIF1, DERA, SLC1A3, IL3RA, SLC39A11, TMSB10, IQGAP1, MRPL57, CCNI, ZCRB1, FOXD1, SSBP1, CALU, NASP, GPX8, MICAL2, SIRPB1, EGFL7, DCTPP1, PRSS35, RPL12, HDHD5, NFATC2, SLC27A3, PPFIA1, PHLDB2, SH3BGRL, JPT1, NRG1, ANKRD13D, TRAP1, CYBA, REXO2, RPL31, L1CAM, ANGPTL2, DIPK1B, IFT57, H1-10, DLC1, MAGI1, TPM1, SAMD9, GPNMB, SEC61G, MXRA7, TSPAN33, NAMPT, IFIT1, IRS1, PARL, POLE4, CAST, AKAP13, CSPG4, CAV1, SOCS1, H1-3, DDT, TIMM50, PLEC, ANXA11, HNRNPD, ARL4C, CSF1, MCL1, SNX29, CAMK2N1, SNED1, GAS7, RANBP1, BIRC5, POMP, RPL38, DAD1, ABHD17C, TMEM9, RPS24, HEG1, NR1H2, BOP1, CDA, HMCN1, BDNF, HRH1, HMGA2, TBL1X, YBX3, CHCHD2, SNTB1, FARP2, NUCB2, IL11, SOX6, MYOF, CMC2, DNAJC2, SLC35B2, IRS2, RHEB, ISCU, FAM43A, NOP16, AKR1A1, ANXA1, VEGFA, FRMD6, ATP5PB, RTL8C, TFAM, SEPTIN6, COL6A1, SORT1, RAB7A, TPM4, IMP4, RDX, COL6A2, EPB41, C11orf24, NUCB1, SRSF7, TGIF2, SPP1, IFITM3, NGFR, H4C3, NIFK, SEC11C, SKP1, WDR46, MT2A, TRAM1, OPA1, HNRNPC, DCT, ME1, MT-ND6, MT1X, STOM, CYB5R3, MRPL37, RPS17, TRAPPC1, EZH2, BACE2, TMBIM4, LYPD6B, PLP2, TRIM2, ITGA6, CDC42EP3, KHSRP, TLN1, VPS28, DHX33, MYH9, NDUFAB1, ZNF703, DDR2, HDDC2, BID, NOP58, UTP18, PPDPF, HINT1, PLIN2, NHP2, THEM4, FAM167B, AKR1B1, SNRPE, CARD19, ZC2HC1A, POLR2E, CASP4, FOSL2, ZNF106, UBR5, TOMM22, RABAC1, VMA21, MYL6B, HMGA1, MPG, C1QBP, RRP7A, NT5E, MCAM, RNF24, KPNA2, ZYX, NOLC1, SOX5, GOLM2, TMF1, GINS2, MYLK, TLNRD1, EIF1AX, HOMER3, IDH3B, RIN1, WDR43, SLC45A2, CSTB, RUFY3, TIMM13, RPS3A, FAM161A, SNRPB, TSPO, SPOCK1, RAB34, SARAF, DESI1, YIPF3, RPS3, VIM, METRN, TTYH3, BSG, SLK, CFLAR, ARL6IP5, CTPS1, LTBP3, IRF2BPL, C12orf75, SH2B3, RPS15, SH3BP5, LIMA1, G3BP2, EMP3, SRPX2, RGS2, TXN2, AP1S2, TSNARE1, CYTL1, ACSL4, SNRPD3, RASSF8, SMAD3, RRAS, SDHAF3, AP1S1, ATP6V0B, KIAA0930, HPCAL1, PAG1, CHMP2A, TGFB1I1, HAGHL, BNIP3, SPECC1, MKI67, LMO7, SERPINE1, CPA4, S100A10, HNRNPA2B1, TRIM8, OSBPL1A, SEMA3A, CRIP2, CDC25B, PTMS, QDPR, MRPL36, SH3BGRL3, TNFRSF1A, KRT10, BBX, MMP24OS, IFI44, SFR1, TPD52L1, YWHAZ, SLC16A6, NCK2, ATP2B1, PRRX1, DKK1, TUBA1B, DDX21, RPS6, UQCRH, AAK1, TBC1D14, MT-CO2, PRKAR1B, LDHA, POLR3K, PHLDA2, SMIM14, S100A3, UBE2R2, ANKRD29, POU2F2, SERINC3, SEC31A, PRKDC, MTHFD2, ETV4, CEP19, EIF4G1, CITED2, TMX4, SIGIRR, TPD52, MAP3K20, CLIC1, HSP90AB1, PMP2, ISG15, SLFN5, PGM1, ENAH, DCAF6, C21orf91, UQCRQ, FRMD4A, AURKB, SKIC8, IGSF3, CAPG, RNF19A, SERPINB8, NDUFAF8, AKAP19, NUP50, HLA-A, GSTO1, TRAPPC2L, NME1, CTSZ, PRSS23, TMEM165, CNP, BNIP3L, PRDX6, GSN, PON2, FZD7, DDX5, ATP11A, EHD2, RBM8A, AK5, NLRP1, SGSM2, TUBA1A, CNPY2, NDRG1, FUS, SNRPC, NEDD4L, RASSF3, KDELR1, CLUH, PHF20L1, CYCS, EIF4A3, DSTYK, ATP5F1B, TXNL4A, ALOX5AP, CHIC2, AURKAIP1, TGFBR1, CAV2, COMMD6, RNF125, PLAUR, MRPS6, CCND1, KDELR3, MTDH, PDLIM2, NFIB, RPL7, VCL, CBX1, HTRA1, ZFP36L1, COX20, H3-3B, APOC1, MLXIP, TTC3, COQ10B, TYMS, BAAT, UBC, MAP1B, JUN, LRP1, CADM1, ANP32E, HEY1, CCN4, SMARCD2, MRPL12, ATP5PD, SIRPA, RPS14, CDC20, COX7A2, SVIL, WIPI1, CLSPN, TNNT1, PSMG1, PCLAF, LACC1, SNAPC1, C11orf96, OSTM1, CHCHD6, ARSG, CCT7, ARL4A, ZC3H13, RRP1B, NR2F1, LTBP1, STK32A, MTCH2, MTHFD1, RPL5, BICD1, ID4, SNX10, ERLEC1, ZBTB38, PTGR3, TCEAL9, MYBBP1A, CIAO2B, PMEPA1, BORCS7, RRAGD, MKLN1, AHRR, PMEL, SOS1, GLCE, LSAMP, MMP14, CTSC, M6PR, C14orf132, EXOSC4, SLC20A1, EIF4EBP1, CEP15, SHMT2, GLRX, IFRD2, POP1, LRPAP1, METTL9, S100A2, S100A4, SNRPB2, CDCA7, KDM1A, ARL3, GADD45A, EEF1A1, PTPRJ, ASB9, AEBP1, S100A16, SPNS1, PA2G4, IER3, RHBDD2, CENPN, FAP, STEAP1, PPM1G, MSN, STC1, GOLM1, ITGB5, CD82, ANKH, GLUL, TMEM59, RPS15A, NUCLEOLIN, ST3GAL4, GCAT, RAB32, AMOTL1, GOLGB1, MDH1, RECQL, EIF3B, METRNL, FASTKD4, TGOLN2, HSD17B10, CD70, NUP93, LAPTM4A, TMC6, ST8SIA1, SGCE, GBP2, HOXB2, WNT5A, ERBB3, SERF2, CREB3, SUCLG1, RPL32, ACTB, CTSL, TRPM1, SMAGP, ODF2L, RAB13, HELLS, YPEL5, SOAT1, TXNIP, RPA1, DUT, RPL36, POLR1D, CDK2, HPGD, MT-ATP8, SPOCD1, NTM, MYO1E, TCEAL3, SEZ6L2, PRELID1, RPL9, SLC16A1, GXYLT2, ALDH9A1, RABL6, BHLHE41, FUCA1, NUPR1, CHCHD3, PPIF, CLCN7, UPP1, BRIX1, TSC22D1, C11orf68, RGS17, LGALS3BP, CIT, GJB1, PRDX1, CPM, PECAM1, TRPS1, LEPROT, SCML4, RACK1, ENPP1, B2M, SORD, PLEKHJ1, GPRC5A, SS18L1, COMMD4, GRN, AHR, S100A11, MAP4K4, DRAP1, FKBP1A, INPP4B, NUDC, MRPS7, TXNRD1, SLC39A6, SLC6A8, BRI3, STARD10, MXI1, SLC67A1, TDO2, DAP, FHL2, ESRP1, EIF1, PDLIM7, VAPA, MRPS15, GAPDHS, WDR54, TOMM40, CLIP2, SOX10, ARID5B, SMARCA4, PRMT1, CAPZA2, RAB27B, ATP6V0D2, WDFY2, RPS8, CCDC137, KMT2E, PEBP1, SEPTIN4, TBC1D7, ADCY2, TFDP1, SAMD4A, PTTG1IP, BFSP2, RHBDF1, MRPS34, PPP1R35, EIF4A1, SLC2A4RG, GOT2, WDR77, ST3GAL6, B4GALT5, GAB2, EEF1D, LONRF1, BZW2, SRP14, SSRP1, NFKBIZ, SAP18, FASN, TSPAN5, WBP11, SCG2, PINK1, ETHE1, CA8, HLA-C, N4BP2L2, IRF1, TAPBP, BAIAP2L1, PYCARD, PTTG1, ANTXR1, LYPLA1, PAICS, CHAF1A, ID3, PRR5, PYCR1, SMURF2, MYL6, CCT8, MFSD12, SLC25A4, DEGS1, MYH15, CLEC11A, SPARC, DLL3, UCK2, STK17A, PLPPR2, CHD7, MYH10, LYAR, RGS12, RPSA, PRKCA, ZEB2, RPS6KA5, DPYSL2, COBLL1, PRICKLE2, DCXR, ALDH1B1, TBCA, FADS1, PNPLA8, RBPJ, BCL9L, HMGB3, MAP3K11, ZNF689, SMIM3, CTSA, SLC25A33, TCEAL8, TGFBR2, SGK3, RPL22, STX1A, S100A1, NRP2, MXD4, ARID4B, FMN1, RPS18, DYNLRB1, CST3, HDLBP, NME4, ANTXR2, NHSL1, HYCC1, SEPTIN9, UBL3, ITGA3, CDKN2B, MCF2L, EIF2AK2, CALD1, JAK1, ROCK2, AP2M1, RAB31, GEM, RPL24, ASAH1, STEAP3, LAT, WDR45, IGFBP5, PGRMC2, VGF, PLCB4, CDKN3, RAI14, TTYH2, STMN1, PROCR, ACTN1, NDUFC2, SPRY1, ILK, ADIPOR1, BEX3, CD9, RPL15, LSM7, RPL36A, COX7B, CHMP2B, MCFD2, LDHB, SLX9, GLG1, ORC6, SSH1, MGAT5, POLR2F, SLC7A5, PIR, SKIL, FAM114A1, LBR, HPS4, DUS1L, UBE2N, FGFR1, PKD2, DBF4, CYTIP, ARHGAP18, CSNK1D, IGFBP2, EIF4A2, SFRP1, MCTP2, KANK2, CABLES1, MRPS18B, SRSF3, UBE2S, PTPN14, EFR3A, HLA-B, PKIG, GNAS, SNRPA1, SERINC2, GPR143, DDIT4, CTDSP2, MMP1, OLFML2B, CKS2, SRSF2, TMEM255B, CD55, PHACTR1, RPL14, MCM6, NR2F2, IGSF11, IRF2BP2, C8orf33, FABP7, DNAJC8, H2AZ1, NQO1, GALNT1, INSIG1, DUSP4, SAMM50, TNS3, RNF130, IER5L, TIMP1, LAMA4, SHC1, MT1F, PHB2, SRGN, GNPTAB, OS9, ATOX1, MALT1, CAPZB, PLP1, HMGN3, EXT1, SDC3, RPIA, MYEOV, PTPRE, BRK1, ITGB3, GNPDA1, UQCR10, TRIM56, TUFM, AGPAT2, MRPS12, NIPSNAP2, ATP1B3, SYNJ2, MT-CYB, UBE3A, RPS10, PLOD2, CFL1, LZTS1, TSPAN10, CRIM1, IFIT3, RABEP1, RPL27, PDHA1, BCAN, ATP1A1, LMO4, AGAP3, TFG, PDIA3, FBXO32, LHX8, UBXN4, TNFRSF14, RRP1, SPHK1, ACSL3, LSM3, PLAT, ATP6V1C1, TBC1D17, MVP, PEPD, RPS19, WWTR1, PYGL, FKBP4, RPL28, KRCC1, IL1RAP, IVNS1ABP, PCMTD1, RRBP1, CAPN1, ZFTRAF1, CD164, TNS1, RPS19BP1, TFPI, GDF11, MT-ND4L, UBE2E3, BCAR1, CDH13, PARD6G, ETV5, MRPL11, ODC1, YPEL3, BLOC1S1, JUNB, QPCT, IRX3, HEBP2, PSMA7, IL1B, FMNL2, VDAC1, POLR3D, SFPQ, ERRFI1, RPL26L1, CITED1, PARK7, SDCCAG8, TMEM64, CCPG1, MCM3, MAD2L1, CTSB, NCOA3, FEZ2, TIMP3, RPL26, HIF1A, TRIB3, AK2, NDUFAF6, FSTL1, HNRNPAB, PLK2, MMD, C12orf57, TOX2, S100A13, TFAP2A, LY96, TIMCC, HADHA, KLF2, TIPARP, SDF2L1, SDCBP, HNRNPF, TXN, SNRNP25, NPM1, DKC1, TANK, PSMB7, RGS20, CKLF, HSP90AA1, MARCKS, LMNA, GLA, S100B, RBM28, SCARB1, CCT2, ITM2C, SAT1, DUSP6, PHC2, TMEM147, ATAD3A, IMMP2L, HSPD1, GDF15, CD320, ATP5MF, FARP1, NDUFC1, LGALS3, PERP, MT-ND3, CAVIN1, SLC12A8, MRPS26, TRIM63, HSPE1, MYO1D, UGT2B7, BIN3, CCT4, SNCA, RHOC, NPM3, EXOC3, USF2, LOXL2, SLC38A2, BIN1, RLBP1, PHB1, AXL, CYRIB, FXYD5, POLR3G, DRAM1, ITGB8, TDRD3, CEP250, NIBAN2, SP100, ATP5MC3, PSME2, COMMD7, CTBS, BAD, PFDN2, CDK6, KLF13, COL1A1, SMIM29, SLC44A1, CCDC50, UBE2T, FBL, ITGA1, LSM5, RPL18, SLC25A13, PPP1CC, GGCT, TKT, RRAGA, RAB38, ITGB1, ZCCHC17, STK17B, VDAC3, GRSF1, MMP2, HIPK2, TUBGCP2, RAB27A, TCOF1, SNRPF, IFNGR2, BTG1, TFAP2C, SF3A3, FAM89A, PLIN3, TMEM158, ITGA5, WDFY1, EVA1B, GAPDH, HMG20B, UCHL5, KPNB1, GPM6B, TUBB4A, C1S, TSC22D4, PARP1, NOAZFP, RPL11, SGK1, FXYD3, SLCO4A1, RAN, ATP6AP1, AKAP12, WDR1, BCL3, SLC24A5, CYP7B1, RTN4, HCFC1R1, SCG5, TPP1, KRT18, IGFBP7, MOSPD3, SH3KBP1, PMP22, DNPH1, ARMC10, FOSB, ZFYVE16, MLANA, BMERB1, PFDN5, RCAN1, CD44, SLC25A37, OAZ1, MAGED2, RPL29, ATP5MC1, KIF21A, MYBL2, TIMM17A, FSCN1, PGAM1, CNIH3, PTP4A2, XRCC6, SERPINE2, ANXA2, ATRX, EIF3J, NPC2, MARCKSL1, MRPL3, PRMT2, MAP9, ZDBF2, CYC1, DCBLD2, ABTB1, SUPT16H, SSR4, EPAS1, GALE, RAB6A, HMGB1, RERE, ATP5F1D, GADD45B, NOP56, CHL1, CCDC71L, F2R, MT-CO3, SCD, CHMP5, UCN2, TTF2, IGF2BP3, AFG3L2, RPL37A, KNOP1, DTWD1, MPC2, IER2, AHCYL1, HNRNPA3, ADISSP, DMXL2, RUVBL1, MITF, YWHAQ, ATP5F1C, CCL2, G0S2, ECHS1, CFAP36, UGCG, COXFA4L3, TMEM183A, TNFRSF12A, SOD3, CDKN2A, ECM1, ATM, SLIRP, HMGN1, BZW1, HYI, CCT5, TYR, OST4, PKM, JUND, CTHRC1, RPL37, ATP1B1, ETV1, NFIL3, RASA1, OLFML3, PIK3R3, KANK1, ACAA2, SLC5A3, CD68, EXOSC1, EI24, NDUFS8, IFI6, ALYREF, NNMT, C1R, RPL8, TMEM131, MYC, SQLE, TGM2, CAMK4, PGM2L1, GATA4, TNPO1, CALM2, MT-ATP6, FAM89B, ATP6AP2, RPS26, MIA, TPT1, MRPL27, CHAMP1, UBA2, RPL23, CHML, CAVIN3, THBS1, RPS4X, SMS, TPM3, SLC2A3, ABRACL, UGDH, OSMR, GIPC1, CLTA, CST7, S100A6, RPL35, RPS7, BGN, PLD3, NONO, SRPX, SNU13, PDE3B, COX5A, PHGDH, MEIS3, IGFN1, UBALD2, HNRNPM, PRNP, LAMB3, LARP6, C1orf21, AIFM1, MYL12A, ATRAID, SAMD9L, NME3, P4HB, MSMO1, LPP, BST2, SKAP2, REV3L, HSPA4, CTSH, PDE4B, SET, HIBCH, MT-ND5, COPB1, TSPAN14, MTSS1, ARHGAP22, PPT1, TMEM87B, RTN2, ETS1, CETN2, PPP1R18, RPS23, CD59, TMBIM6, CCDC85B, NAV1, ROCK1, LRP10, TK1, MRPS23, COL15A1, TPX2, RFLNB, NRP1, RAMP1, PTP4A1, SLC25A5, NTHL1, RNF7, HMGN2, SLC16A3, SYNE2, PTPN13, ADM, SOCS5, TRIOBP, CENPM, GCSH, SNX6, GNG11, FN1, RND3, NUDT1, CBX3, MCM7, H2AC6, APP, BET1, YDJC, VMP1, RHOQ, VEGFC, CEACAM1, DNAJB6, CDC16, G6PD, FOXP1, SOD2, AR, FABP5, RPS27L, SERBP1, DLG1, SNX9, HSPH1

Column: 41467_2023_41811_MOESM5_ESM.csv--Unnamed_0
Caption: 0.05 Bonferroni adjusted p-value and 0.25 log fold change cutoff (Fig. 3D, Supplementary Data **1**)  Supplementary Data 1
Genes (1131): UTP18, SLC25A5, SEC62, SH3BP5, ARHGAP18, EIF4B, TUBA1C, DERL1, HES6, FEN1, DUSP23, WWC2, HNRNPM, ITGB1, ASNS, MORF4L2, RAB28, MRPL23, GAPDHS, METAP2, SLC25A37, FAT1, S100A1, MCM3, RPS10, ANXA5, SNTB1, FLNA, POU3F2, MIEN1, HADH, S100A11, PGRMC2, APRT, MDH2, RRP1B, UHRF1, ALCAM, VMA22, S100A13, MT-ND6, NSUN2, LAMB1, DYNC2I2, RPS19BP1, MPV17, WBP2, CANX, RXRG, CDKN2A, RPL8, MBP, NASP, MPRIP, PLOD2, PRDX2, MAP4K4, BIRC7, NPAS2, BOD1, PMEL, TMBIM4, DAD1, GNG5, MAGT1, PDIA6, H3-3B, MRFAP1, GUSB, PUM3, WDR43, CSNK1A1, ETNK1, NAXE, PRR7, PHPT1, TTYH2, APH1A, MARCKSL1, VIM, LOXL3, BAZ1B, NPM3, EIF3E, S100A4, TAF10, EXOSC9, PYCARD, H2AZ1, PDIA3, SET, ZEB2, ASAH1, RBX1, HMGB2, NICOL1, LARP6, UCN2, SLC1A5, SON, PTPN11, TPR, EIF2S1, CHML, FAAP20, NOL11, IFI16, LDHB, TMEM141, ATXN2L, SCARB1, CAPG, CTBP1, MTCH1, RPS13, LSM14A, SUPT16H, MAD2L2, NFE2L1, ADGRG1, PGAM1, RPS24, HNRNPA2B1, SYNGR1, FTH1, ARF5, MYH10, P4HB, CD63, HMGB1, SLC7A1, CAVIN1, NQO1, TASOR2, GART, RCC2, CCT8, AEBP1, LONRF1, DAB2, MRPL24, LONP1, NOP14, CADM1, DCTD, ARHGEF11, HMG20B, DUSP6, RPS15, PAPSS1, IL1RAP, TUBB, EBPL, TMEM106C, ATOX1, IPO8, PGAP6, FIP1L1, RRP1, PSMA2, COX4I1, SP3, SLC75A1, ACTR2, TMEM192, P4HA1, CBR1, TMEM158, SETD7, LAMP1, PHB2, COTL1, DCXR, RHOC, STRAP, PRDX6, RPL22L1, NUPR1, SMARCAD1, CXXC5, NDUFA6, EIF4E, POLR2B, THOC3, CLINT1, APP, GRPEL1, ALDOA, S100A6, UBA6, ELOB, ITM2B, RAB27A, TMED2, SSU72, SAR1A, BCL2A1, AURKAIP1, RPS29, ADRM1, PCBD1, FXYD5, APOLD1, RPS21, WAPL, NAP1L4, BSG, STT3A, PDS5A, CHLSN, SLC24A5, TMUB1, KPNB1, ARL4C, UCHL3, DDX17, UPP1, WASL, RPL6, TUBA1B, MBNL1, SYNCRIP, FGFBP2, FNBP1L, LUC7L3, NFIB, TBX2, GALNT7, TTC19, NAMPT, PRADC1, CDK1, EZR, MT-ND2, HELLS, WASF2, SCO1, METTL2A, LARS1, GALE, TEX264, IMP4, FUS, PPP1R15A, GTPBP4, RARS1, LAPTM4A, RIF1, FAM167B, ATP5MF, AKR1A1, GAS7, PAICS, HNRNPL, TIMP3, C5orf15, LMAN1, DTD1, SEM1, COX5A, RPS2, EIF4A1, MED28, EIF3A, MT-CYB, NDUFS7, MTAP, TRIM28, BRI3, RBM26, SOD3, NDUFB7, RNF181, EIF4EBP1, FAM120A, NUCLEOLIN, NDUFA5, ACTB, CAV1, PDIA4, NUP54, SCD, ITM2C, TXN2, CKAP4, SEPTIN11, DDX6, RADIL, SORD, ATP6AP2, YWHAE, TMEM179B, MT-ND1, TUBB4B, EIF4G2, SMARCA5, ATRX, COPE, CSTB, CLOCK, CCNB2, UQCRB, SLBP, ATP5IF1, CDH2, LARP7, SNRPB2, TRPM1, SDHAF3, KRTCAP2, RPL19, NDUFC1, SLC27A3, LARP1, POLR2F, SGCE, RBM39, SPP1, RASSF8, HEBP2, RPL38, TYR, COL6A5, EDF1, ARLN, G3BP2, ANP32B, YBX1, FABP5, HNRNPH3, NFATC2, HLA-A, SQSTM1, SLC5A3, MPDU1, STAT1, SEC31A, RAB5IF, TMPO, CENPF, SERPINE2, CD55, EEF2, HADHB, ENOPH1, RTN4, SLC35B2, ALYREF, ATP5F1D, TTC3, IGFBP2, MITF, ILF3, RPL10, NDUFA7, MARCKS, CENPU, LUC7L2, CD164, EMP2, FIS1, BCAR3, PRDX5, ZNF622, TAF7, MT-ND4L, LMO7, NARS1, PLEKHA4, LGALS3, SRM, SF3B3, RFC1, EEF1A2, TOP1, TMX1, ANKS1A, CSE1L, CHCHD10, PTPRG, ELOVL1, HNRNPA3, CTSH, MIF, PNKD, UQCR11, PCID2, DIPK1B, PSMA4, PRSS23, SORBS2, USO1, ECM1, RHOQ, TSPAN10, HOMER3, ADH5, UBE2S, TK1, TENT5A, RSL24D1, SAP30, SMC1A, MFSD12, IDH1, TRMT9B, HSD17B11, SEPTIN7, NSD2, MGAT4B, GGA1, NOP10, POLE4, RPL18A, BZW1, PCNA, USP46, RPL22, SNX2, RABEP1, SMIM20, RRBP1, CTHRC1, GLOD4, ATP6V0B, TRA2B, MICOS10, UQCRH, CTSC, APMAP, JTB, TSR1, ROBO2, ARPP19, PRKAR1B, CTTN, LAPTM4B, SPCS2, DHX15, FGFR1, GRINA, MCMBP, CAPZB, LTAP1, IFNGR2, MACROH2A1, MYO1D, TMED9, BBLN, MMP1, INPP4B, HSPH1, VGF, DCK, ESF1, OSTC, METTL26, CTSB, TUBB2A, KNL1, RPL28, PIMREG, CITED1, PDGFA, ZNF593, ACTG1, RPLP2, SPTSSA, GSN, ANKRD17, HMMR, NOP16, THOC7, ITGB1BP1, ATXN7L3B, CALD1, ATAD1, TRIM2, COX6B1, RYK, DDX5, GOT2, HLA-B, YWHAZ, SHISA4, CCT2, CYP7B1, ARHGAP5, CCDC25, LRRC75A, YWHAG, SAP18, KCNAB2, XRCC6, TMA16, PRKD3, MACROD1, ATAD2, NAP1L1, TTYH3, BNIP3L, RPL27, WASHC1, LYAR, GNG11, NDUFB6, PHF19, PLPP2, CALU, MYC, MSMO1, TFAM, ARL6IP5, NSD1, PPP1R14B, ASAP1, TXNRD1, DNAJA1, MAD1L1, KLHL9, RPS5, HELZ, CALM1, SPRY1, ANKRD28, PHLDA2, RPL30, PDS5B, RRM2, RGS20, TOP2A, HNRNPA0, FRG1, SSR3, HMGN1, PCOLCE, LSM6, BUB1B, KIF20B, CALM2, TMEM163, S100B, NDUFA11, AMD1, DNMT1, LXN, NCS1, MIS12, MFGE8, ISG15, PPID, TNRC6A, HEXB, DNAJC9, CCNG1, CAND1, MT-CO3, PET100, EGR3, ADIPOR1, MRPL42, ASRGL1, PFDN2, UBE2K, UQCR10, HCFC1, RPL36A, ABCE1, CEACAM1, SMAD5, DDX3X, ZNF704, SLC23A2, RUFY1, NUFIP2, NUSAP1, FTL, SFRP1, TCERG1, ILF2, CD9, NEDD4L, IGFBP7, HNRNPH1, FAF2, FAM91A1, RAD21, FAM89A, FOXM1, C11orf24, ANKLE2, TMEM51, LEF1, SFXN1, USP14, SLC25A39, ZC3HAV1, RPS6, SVIL, SDCBP, CCT7, BMPR2, NOC3L, LAP3, CHCHD2, SNX10, ZFP36L1, MT-ATP6, WNK1, RND3, PAFAH1B3, MAP4, DHFR, G3BP1, MAP9, MT-ND5, ERGIC1, PCBP1, LRMDA, FKBP8, NMT1, CXCL14, SRSF6, MKI67, GSTK1, RPL29, RABGGTB, PEPD, SLC2A11, PAIP1, RNF145, HAUS6, EIF5AL1, PALLD, SEPHS2, RECQL, GJC1, MAP2K3, RPL12, C1orf122, BCLAF1, PRELID1, ALG8, GPNMB, KRT18, CHD1, SRSF7, COL6A2, PRDX3, DSTN, RRAGA, ERGIC2, FAU, UFD1, KRR1, NAA20, FRMD4A, QPCT, WDR1, H1-5, CNPY2, PSIP1, AHSA1, TMEM33, MAPRE1, GAR1, EEF1A1, TM7SF3, ACTN4, SLC20A1, ARPC2, ST3GAL4, HNRNPA1, SHMT2, PRKAR1A, CTSK, DNAJA2, NENF, ERLIN1, SUCLG1, PNN, UGDH, IVNS1ABP, NIPSNAP2, RPS17, FBXW11, PMP22, ABHD14B, DCBLD2, NAA10, RPL23, LMNB2, RPL34, PSME2, CUTA, LMAN2, HMOX1, HNRNPF, PON2, PGP, MYO10, ASPM, MSH6, PDE4DIP, MLEC, DAG1, ZNF703, TACC3, TUBB6, HSPA8, QDPR, SACS, TFDP1, HYCC1, MRPL1, COX14, COX7A2, IGF2BP2, MGAT1, HTT, HSPB1, TNC, HNRNPU, DCT, PHLDA1, LETM1, EMC7, NAA15, CHCHD6, CEP55, ZDHHC4, DHX9, NPM1, NUDT9, NDUFB8, PAXX, CALCOCO2, NOAZFP, SDF2L1, YWHAQ, FUBP1, HPF1, ERC1, CISD2, LRPAP1, RBM28, FN1, MELK, MRPS18C, SERBP1, HDHD5, CDK6, KIF11, PLOD3, CARHSP1, DDT, HSP90AB1, ATP6V0D2, ALKBH5, PDXK, TSC22D1, TCOF1, ANXA1, H1-0, HNRNPA1L3, C1orf21, AP1S1, WWTR1, HSBP1L1, PIR, MMP24OS, GANAB, APOE, PDCD2, TMX4, PRRX1, RGS10, NME4, SREBF1, GAMT, SYTL2, HAGHL, TMA7, CD44, CCT4, PRNP, SLK, OXLD1, COMT, TM9SF2, MPC2, RPL13A, SAT1, NHP2, USP7, HNRNPR, DNAJB14, COPS4, RPN1, PRDX4, YIF1A, HSP90B1, RPS3A, UBE2D3, SLCO4A1, TMEM165, HERC5, ZNF106, TRIM63, STOML2, HNRNPC, TM9SF3, FUOM, SFPQ, DARS1, METAP1, GRSF1, FMN1, APOC1, UTP20, LPCAT2, VEGFB, MTHFD2, CYP2U1, SLC39A4, MT-ND4, UBXN1, NDUFA13, IPO5, PTGES3, VDAC1, PLP1, MTX1, ARHGAP29, KCTD20, HMGN2, GRK6, LAMTOR5, PCDH7, MT2A, NMB, MYDGF, CIT, TNS1, EIF4A3, RAB13, ATP5ME, GTF3C6, RPL41, STARD10, OSBPL1A, ITPRIPL2, RBM12, RPS15A, CHMP5, COX8A, PLIN2, ANXA2, ADISSP, MRPL41, BAAT, HNRNPAB, BICC1, RCN1, USP22, NDUFAF3, MLPH, CFAP97, RUNX1, EXOSC6, HMGA2, MRPL39, HSPA4, OCIAD1, ARGLU1, PAXBP1, HSD17B10, ATP5MC1, C11orf96, DDIT4, MSRB2, H1-3, NDUFS5, MZT2A, PCLAF, HNRNPDL, MYH9, SQLE, UBE2I, SRRT, RPL26, CLTA, FAM114A1, PYGB, BTG1, SRP72, HUWE1, ANKH, LGALS1, RPS14, TJP1, SELENOH, ITGA10, CLCN3, CSPG4, PLEC, ENAH, EIF1AX, NAV1, ATP2B1, CTSD, SCOC, ALKBH7, TLN1, MAGI1, SRSF9, LITAF, MRPS6, NUDT4, CREB3L2, VCP, L1CAM, ST8SIA1, NONO, RBPJ, SGK3, FRMD4B, HSPG2, CAMK2N1, COPA, RPL26L1, MGST2, SPARC, CHD4, CBX1, CCND1, RACK1, LARP4, CTSZ, PEG10, NDUFS8, STMN3, DUSP10, MRPL51, CENPE, SMCHD1, SF3B6, TMEM258, SPCS3, NSA2, MORF4L1, WDR46, CEBPB, NDUFV1, SEC63, CAPRIN1, SRSF1, GSPT1, BRCA2, CBX6, RNF187, RPL10A, CLTC, HK2, FKBP1A, HSPA9, RPL9, MMP14, BOD1L1, MT-CO1, GPX4, SCARB2, ACOT7, NDUFB2, PSMD12, SIRPA, RPL18, SRSF2, RPSA, MDH1, CCNA2, BFSP2, AGO2, ACTN1, C12orf75, TFAP2A, PTTG1, HNRNPK, FBXO32, METTL2B, CD47, INKA1, PTMA, PSMA7, MT1X, TNFRSF12A, RPS19, KIAA1191, SH3BGRL3, MRPL13, UBC, CHCHD5, LAMA4, GYPC, ZRANB2, CLEC2D, TUBB4A, LAMTOR4, FABP7, HPGD, LAGE3, RNF7, ROCK2, METRN, ATP5MC3, RPL37, COL9A3, GUK1, MRPL37, ATP5MK, USP53, CCN2, LLPH, SLC25A4, IQGAP1, MZT2B, MMP2, ANKRD40, SERGEF, ATP2A2, CALR, LSM10, SDHB, EWSR1, EPS8, NT5E, COL6A1, EIF2S2, MAD2L1, EIF5A, CCAR1, RPS27L, NUDCD2, NDRG1, SLC39A11, SEPTIN4, HSPA5, RPL39, IGSF8, DEK, DUT, KPNA2, MTHFS, AHNAK, IPO4, TBC1D1, MRPS17, SLC1A4, FOXP1, ATN1, PPIB, PLAAT3, AKAP19, PDZRN3, MRPL55, EIF4G1, PRKDC, CENPX, ADD1, SERF2, MIA, VAPA, RPN2, COX11, PANK3, STAG1, TYMS, TFPT, RAN, ANKRD11, ZNHIT1, GLG1, MRPL22, HNRNPD, NCAPG, UBE2N, KHSRP, NUDT14, RPL7, TIMP1, ARL3, TGOLN2, CBX3, UBA2, ZNF580, CBX5, ZNF207, GDF15, ATP6V1F, MAT2A, CYSTM1, MT-CO2, SEC11A, ITGA6, BID, LAMP2, TMSB4X, NDUFS2, NCAPD2, ARPC1B, MYO5A, PSMD4, AGTRAP, NOLC1, SPRY2, DDX21, PRPF8, NUCB2, MPST, CCNI, TCEAL9, PPAT, VMP1, SERPINH1, GEMIN5, LAMTOR2, LMNB1, CAMTA1, UBAP2, FAM162A, RCN2

Column: 41467_2023_41811_MOESM7_ESM.csv--Unnamed_0
Caption: the single-cell level. Our data set included 19,740 lineages, each containing a minimum of **3**  Supplementary Data 3
Genes (1101): DYNC1I2, TADA3, TNFAIP8, RHOC, IMMP1L, RNF145, TCHP, MPHOSPH9, TMBIM4, COL15A1, UBE2Q1, UBE2M, ITM2B, CD55, CYP51A1, RGS20, ADIPOR1, BLOC1S2, GOLT1B, C1orf21, PDAP1, PSMD7, DPM2, CCNL2, MDM4, CSKMT, PIGF, TRAPPC10, HNRNPA2B1, ZNF277, MLANA, FSD1, IQGAP1, NR1H2, TNFRSF12A, NUTF2, MRPL13, RAB27B, PRSS35, SUCLG2, UBE2V1, PRKCSH, SCAF4, JMJD8, TIMM23, NOP16, TMEM123, CHMP5, PSMB8, CLIC4, EIF3L, ACSL4, TRIM44, MCRIP1, HSPA9, RNF181, RPAP2, SYS1, TIMM8A, JPT1, MTX1, MED8, RNF113A, BAG4, PSMD4, LAP3, TPX2, NSD1, AUTS2, CCDC6, TMEM126A, H1-5, TMEM256, KRT18, MPHOSPH6, CSNK1G2, ARHGAP35, ITGA6, LGALS1, JUN, UBL3, UTP25, SKIL, TSR1, ARMCX3, COPB1, MKI67, SKA2, UCHL3, IFI6, PBK, MTAP, MEAF6, RAD51C, TMEM147, SRPK1, PARP1, FGFR1, DDX50, H1-3, NOL8, RABGAP1, TSLIG3A, CCT3, SART1, HNRNPD, CMTM8, NCAPD3, SRP14, MRPL3, ME1, CAMSAP2, SRP19, PSMF1, GOLGA4, STYXL1, AKR1A1, KANK1, WDR70, SMC3, TNPO1, FN1, DNAJC9, PREX1, EVI5, TMEM50B, ENAH, ATP6V0B, CISD1, RACK1, MME, BTG1, SPCS1, RPL23, PNPLA8, ELOC, RPS15A, RAB10, VDAC2, ISCA2, PCLO, ING2, SH3BGRL3, SYNJ2, MT1X, COMMD6, EI24, MYO5A, AKIRIN2, HABP4, TRA2B, SBDS, UBN1, CHMP3, NOC2L, TM4SF1, TNFRSF1A, AURKAIP1, PRDX1, NFKBIZ, ERCC4, PRKCA, GADD45A, TMEM14C, CNOT2, SYNCRIP, NDUFS5, BSG, CDC25B, TUBB6, TECR, GLRX2, ACO2, MED29, MCAM, L1CAM, MTCH1, SLBP, FUNDC2, PNN, LMO2, SMCHD1, COPE, ARID5B, RPL3, CST3, WASL, DNAJB14, RSRC2, ATG101, SMARCA2, SOD1, CASC3, NDEL1, GDF15, NDUFA12, CORO1C, SSR1, ATOX1, BLCAP, ABHD17C, ARFGEF1, STAU2, ANAPC13, PHGDH, NOLC1, ANKH, CD59, HMGB1, DCPS, VAPA, TRPV2, ANXA2, DSN1, ADK, RGS2, WNT5A, RPL22L1, WARS1, A1BG, ATP6V1E1, UPP1, NOC3L, ATG4B, NDUFB9, AXL, RRAS, HSF1, MRPS2, YBX1, SH3BP5, NNMT, FAM89A, COL6A1, MAF1, UBAC2, ANKRD39, NEK6, PLCL1, SLC44A1, SGK1, WWC3, CBR1, YRDC, HSPG2, ZNF593, NDFIP1, IGFBP2, PEDS1, NRDC, CCM2, ISG15, C9orf78, BRCA1, CTSK, LTN1, PHIP, USP7, NIFK, TRAPPC3, TSNAX, NCAM1, PLK2, HACD2, FXR1, TPT1, BASP1, QPCT, TAF11, MT-CO3, H3-3B, DHODH, S100A1, E2F1, NRG1, DTL, GNB2, HPS4, S100A11, PFN2, AEBP1, IMPDH2, ZNF146, DCTPP1, TATDN1, ATP6V1F, NUDC, HAGHL, KHDC4, DRG1, COX14, ZNF444, ABRACL, PCNX1, SSU72, COTL1, KIAA1143, RUVBL1, ASRGL1, GPD2, GDI2, SNU13, CREBRF, IFI16, IFITM3, DARS1, PABPC4, TRAM1, RCOR3, TAOK1, REST, LIPA, SEC61B, SLC39A13, SVIL, GPM6B, TRMU, TBC1D16, CHM, GABARAP, GLRX3, CAMK2N1, HNRNPA0, RPL15, VAMP2, OTULIN, XRCC6, MRPS34, GCLM, SLC30A5, NOP53, RFX1, H2AJ, SUPT6H, TNS1, ANXA4, CD68, ARL6IP1, CANX, RARS1, FRMD6, MTG1, GMPS, ELAC2, ACTN4, TAF15, TRIO, TPM3, MFSD12, GHITM, EIF4EBP1, SLC1A5, TMX3, DDX21, CAPN2, RPL10, GMNN, IMP4, RPS3A, ZNF622, EPDR1, RPL13, NDUFA10, FAM229B, TTF2, PPP1CC, RMDN1, CTSL, AP1S2, RER1, TTYH2, SOS1, PTPRA, TMEM158, CAPZB, MAGED1, KRTCAP2, BRIX1, OSER1, PAM16, MAP4, SHMT2, DIAPH3, RRAGA, EPRS1, ACAD10, DERL2, ASAH1, YWHAZ, SOAT1, HERC5, ANTKMT, DNAJC4, ATP5PB, DCUN1D5, DENND5B, SCYL1, UBE2A, IFNGR2, PKIG, GOLM1, PTRH2, RB1, HNRNPAB, RPL17, PRPF31, MMP1, STX7, MYDGF, DTWD1, LRCH3, RPL29, DNM2, AP3S1, PDLIM5, USP1, ATP6V0E1, ATRX, MBNL2, YARS1, SLC67A1, PEX13, TUBA1A, SEC61A1, MVP, USP48, PROCR, EIF5, ZNF644, CCDC86, PMP22, POLR3A, SH3BGRL, SLAIN2, TMEM35B, KIF13B, SAMD1, SRM, ARID4B, EIF4E, INPPL1, PSME3IP1, FKBP14, MYH10, EXOSC4, COMT, PITPNB, RPL18, FBXO7, MAPRE2, NDUFA6, SMNDC1, TCOF1, ING1, DNAJB11, UTP14A, PRPF6, USP47, ACTN1, NSUN2, RPS24, B2M, PARD6G, PYGB, P3H4, SF3B6, COPA, CTU1, ACAT2, DCXR, CLSTN1, RPL34, MSMO1, SNX13, TRIB3, PMAIP1, RAB8A, CD320, CLIP2, PMEL, APP, M6PR, FADS1, CTSD, SMOX, MAD1L1, CD44, TOLLIP, PTMS, USP53, ETV4, NUDT4, TPD52, CALM2, PLEKHM2, SLC16A6, RPS3, LEPROT, MAP2K2, ARHGAP21, RCCD1, DCTN3, HADHA, MNAT1, OS9, EBNA1BP2, CREG1, GOLGA3, WDFY2, SCD, ZC3H13, CRELD2, ZNF12, KIF20B, LIMS1, ITGB1BP1, SPTLC1, IGFLR1, PLAGL2, NDRG1, AGO1, PDIA3, MRPL55, GGT7, NAA15, LRP12, WDR33, CAP1, MTNAP1, METTL15, KDM1A, RBM8A, KATNBL1, KRT8, CALD1, CADPS, MFGE8, DOCK4, NDUFA3, TMEM134, ARF4, TMEM51, NFIA, GRINA, FRMD4A, RHOQ, CEBPB, CDK6, STX12, RGS10, NDUFC2, SLCO4A1, GPNMB, RRS1, SEC22B, EEF1D, ATP1A1, SREK1IP1, TYW3, GORASP2, AK5, PUF60, UBQLN1, SLC30A9, LITAF, DPYSL2, RPA3, IGFN1, CSE1L, ITGA2, POLD2, E2F3, PPP2CA, RNF115, PRDX4, HSPA5, SLC1A3, PCOLCE, GTSE1, C21orf91, GPBP1L1, CEP170, DUSP6, SCG2, PPIP5K2, SHARPIN, CD151, NGFR, CNN3, TMED9, MFAP1, AMOTL1, RPS27L, C8orf33, YY1, F2R, SFRP1, DDX18, GSTO1, TM9SF3, SLC25A3, PARL, MPRIP, KXD1, SDC3, MOB1A, CNBP, DHPS, NUDT21, GLRX, FAAP20, CTBS, PRNP, STARD3NL, RPS9, MRPL33, DVL3, DNTTIP2, GFUS, CDK16, TUBA1B, YLPM1, PACSIN2, EEF1G, INSIG1, HEATR1, RPN1, NAP1L4, LAGE3, EHMT2, RCC1L, SQSTM1, PLP1, PTPN11, DYNC1LI1, SLC25A37, PEA15, IPO7, LAMTOR1, STX1A, ABT1, HERPUD1, BCAS3, TIA1, H2AC12, CLK1, UQCRB, TGFB1, DHX40, ZFPM1, COX7B, CCT2, STX6, CMTM6, GABPA, SLC25A6, PGP, RBMXL1, SMS, BRAF, CDKN2A, RNF114, LMO4, TMEM218, H1-2, THOC7, PCMT1, ERLEC1, TRIM25, GLUL, SOD3, SSR3, PSMB3, EIF4A1, RRBP1, PDPK1, MYO10, NIN, LPP, GFPT1, COPS7A, GBF1, SARAF, ARV1, ITGA5, MTPN, RALGAPA1, COMMD7, MON2, TMEM101, PAF1, SKAP2, CHMP2A, UTP11, CYC1, CHAF1A, PDIA4, CSRP2, ST3GAL4, EMP3, CAB39, HDDC3, CREBBP, UBE2C, DDIT3, SPARC, CEP290, RPL7L1, OSBPL8, AKAP12, PDCD4, KHDRBS1, SCAF11, GNPTAB, TUBB2A, MCF2L, KLHL27, FOS, RPLP1, XPO7, PLXNA1, PSMA4, CDC6, MAP3K2, NBL1, SNRNP70, FRMD4B, RRP1B, RND3, ARHGEF17, ESF1, C1R, ATF4, PITPNA, UQCRH, SPTSSA, ETV5, BGN, EMC3, TOP2A, GTPBP6, AURKA, MPDZ, GTF2F2, OLFML3, RAB1A, MAP1LC3B, RHOA, RCAN1, TGM2, SLC3A2, CHD6, PPP2R5C, SSNA1, CLTB, EIF6, DDX17, CNOT11, PSMA7, SS18L2, RPL37, MINDY2, BCLAF1, PPFIA1, BUD23, RNF130, ATP5MC2, PGD, CALCOCO2, LPIN1, FNIP1, ATAD3B, MRPL17, BAG5, RDX, MAPKAP1, ST3GAL3, NCBP2, EEA1, KANK2, SMDT1, ZNF652, IGFBP7, TXN, RCN1, ADRM1, TNRC6B, IL11, VMP1, BICD1, MEA1, YWHAE, ZNF579, PALM2AKAP2, DRAP1, CYP20A1, TMF1, DDX55, CHORDC1, GLG1, LSM6, METTL9, PSMB7, TEN1, CEP55, USF2, H2AC20, RTN2, CSTB, CCNB2, ARF1, ARL4C, PRELID3B, SRGAP2, VGF, ARMC9, UFD1, GNB1, EPB41L2, PRKAR2A, CSNK1D, PAPOLA, HNRNPUL2, RPL23A, CAPRIN2, ZC3HAV1, NUP88, SCARB1, CWC15, SPCS3, CDKN2C, DNM1L, SUB1, COPG1, PSPH, JUND, SMIM7, RPUSD3, PSME2, EMC9, NPEPL1, GNL3, SPNS1, BET1, MITF, AIMP1, NUSAP1, EIF3E, COX7A2L, PPAT, HTT, SNTB1, CFAP36, LAMP2, COG5, POMP, IRS2, MAGED2, ADI1, S100A6, MIEF1, MRPL21, UBE4B, NPM1, C15orf40, IFT22, TSSC4, DIAPH1, MTHFD1L, C1QBP, SCO2, DHX33, C1orf174, NT5C, RWDD1, OGFOD3, SLFN5, ST3GAL6, TMEM258, PDZRN3, GNL3L, SYF2, DSTYK, TPST1, ANXA5, SDF2L1, LIMK2, DST, MACF1, DYNC1H1, YTHDC1, TIPRL, UBA1, YBX3, VGLL4, PPP1R18, LYAR, EPN1, RALGPS2, POLDIP2, RPS19BP1, MRPL43, MRPS5, IARS2, ARFGAP3, PLEKHF1, MT1F, MCRIP2, TOP1, CD9, CCDC25, TNNT1, TWF2, CYB5R3, SEZ6L2, ZNF664, TSNARE1, SMU1, SRSF2, PANK2, CLUH, PSMD6, LRRC59, TM9SF2, BCL2L13, SOD2, MAGI1, AP3M2, NIP7, MRPS15, ESD, RPL41, SAR1B, ILF2, UBE2D3, TIMM50, EGR1, SGTB, SHTN1, PHF19, RAMP1, SLC12A8, G3BP2, PLPBP, SAT1, NBDY, SUN1, ID3, TACC3, NAP1L1, GPX8, RPL7A, RPL21, ZC3H4, TAF1D, EDEM2, TNC, RAB5IF, NIPSNAP2, ENPP1, NKIRAS2, CCT4, FOXM1, ACBD3, PPP4R2, UBE2E1, ZMIZ1, SLX4IP, SNTB2, FOSB, PPRC1, PPAN, TANC1, RAD1, SOX4, FANCA, SARNP, SRSF3, SCAMP3, ZNF394, ZNRD2, NDUFA9, ATP6AP1, MMP2, IAH1, PYCR1, LARP1, SDHA, MPDU1, CYSTM1, IFT52, RAC1, SP100, DENR, POLR3D, SSR2, PRKAA1, AP1S1, ATP5PF, BRK1, RNMT, ADD3, STUB1, PIGC, RPL10A, SUCO, RPL4, LSM2, RAP2B, UBE2S, CAPG, SPEN, CSRP1, ZNF511, MCUR1, TUBA1C, MTLN, ASAP2, SMAGP, ASPH, INTS13, TMUB2, BUB3, TMEM192, LEF1, JUNB, EPB41, UQCR10, SFR1, CYCS, RNASEK, RSBN1L, PCNA, IVNS1ABP, BPNT1, RNF10, PLIN2, EED, SPART, NRP2, TP53BP2, NDUFV2, MIMS2, RPS4X, THOP1, MYO1B, TFPI2, GRB10, MZT2A, LYST, ST3GAL5, RPAIN, PMPCA, CEMIP, SNX1, SERPINB1, NAV2, VPS41, ATF2, TAOK3, PARD3, RAP1A, EMP1, PRRC2C, S100A4, UGT2B7, TAX1BP1, NCOA3, PGRMC2, HEG1, AAMDC, VPS18, LONP2, ARMC10, HTRA1, UBALD2, TEAD1, PDHA1, EIF3B, PET100, MT-ND4L, LYPLA2, ADGRG1, LRTOMT, ZCCHC10, COA6, SNAI2, TTC1, DIDO1, TLCD5, ALCAM, COL6A2, STAU1, ORC4, HAX1, ITGA1, CTSH, RSRP1, NR2F2, CCPG1, NPEPPS
